Paper: PMC7837505
Source: Rummagene, which extracts columns of genes from supplementary tables. Genes are given as human symbols even where the study used another organism, and not in the table's order.

Column: 12985_2021_1500_MOESM5_ESM.docx-0-Parameter
Caption: dissect whether ongoing HPgV-1 infection affects cytokine and chemokine levels in serum, we measured 4**5**  Additional file 5. Table 1 Sensitivity and standard curve ranges for the 45 cytokines, chemokines and growth factors analysed in this study. The tables shows the 45 cytokines, chemokines and growth factors their sensitivities and standard curve ranges as provided by manufacturer
Genes (24): CXCL10, KITLG, IL9, IL27, IL22, FGF2, IL4, IL13, LIF, IL6, IL18, CCL2, HGF, IL31, IL5, IL17A, IL15, IL2, IL7, CCL5, IL10, EGF, VEGFD, BDNF
